Paper: PMC9075703
Source: Rummagene, which extracts columns of genes from supplementary tables. Genes are given as human symbols even where the study used another organism, and not in the table's order.

Column: main.nxml--Single_variant_analysis_in_pooled_trans-population_sample
Caption: 36 loci, meeting the significance threshold of p < 5 × 10−9 (Figure 1B; **Tables 1**)  59 variants independently associated with telomere length, mapping to 36 loci, in 109,122 ancestrally diverse (African, European, Hispanic/Latino, Asian) individuals from TOPMedLocusZMYM4BCL2L15PARP1ACYP2rs144980386LINC00901TERCrs9826466P3H2SLC2A2NAF1rs113580095rs1351222TERTrs6897196rs7705526∗∗rs2853677∗∗rs34052286rs114616103∗CXXC5HSPA1APOT1rs202187871TNP03TERF1rs73687065rs10112752NOC3LNKX2-3OBFC1rs112163720∗rs9420907∗∗rs111447985ATMKBTBD7TINF2rs8016076rs41293824DCAF4ATP8B4TERF2CLEC18CRFWD3MPHOSPH6BANPTYMSrs8088781rs2612101∗SETBP1ZNF257/ZNF676SAMHD1RTEL1rs79981941rs41309367∗∗rs35640778rs181080831TYMPVSIG4GAB3
Genes (32): HSPA1A, DCAF4, SAMHD1, NKX2-3, BCL2L15, ATP8B4, ZMYM4, PARP1, CLEC18C, ATM, TERF1, NOC3L, CXXC5, BANP, P3H2, KBTBD7, ACYP2, TERF2, RTEL1, RFWD3, SETBP1, TERT, STN1, NAF1, POT1, VSIG4, TYMS, MPHOSPH6, SLC2A2, TYMP, GAB3, TINF2
